Paper: PMC9617940
Gene lists read by software from the paper's tables and supplementary files (Rummagene). Names were converted to human gene symbols, whatever the organism studied; row order is not kept.

Column: 41419_2022_5354_MOESM1_ESM.docx-4-Interactor_B_gene_symol
Caption: manufactory’s guide. The sequences of the siRNAs and shRNAs were presented in Supplementary Table **S1**  Supplementary Materials
Genes (9): GNE, HGS, HOXA1, SPAG8, RASSF10, HEXIM2, HSD3B7, NOTCH1, MID2

Column: 41419_2022_5354_MOESM1_ESM.docx-5-Interactor_B_gene_symbol
Caption: manufactory’s guide. The sequences of the siRNAs and shRNAs were presented in Supplementary Table **S1**  Supplementary Materials
Genes (35): LMBR1L, KCMF1, EGFL8, GFI1B, GNE, CRLF1, FBLN5, HSD3B7, HLA-DPA1, ADAM33, HPN, HOXA1, DLK1, KIF14, ENG, LIPH, GRN, HGS, KLRG2, ASGR2, IFI30, EFEMP1, KIF20A, SOFU1, FXR2, A2M, HEXIM2, CLTC, LDLRAD1, ADAM21, HSPA5, DGCR2, CCL3, FXR1, FN1

Column: 41419_2022_5354_MOESM1_ESM.docx-5-Interactor_B_gene_symbol_1
Caption: manufactory’s guide. The sequences of the siRNAs and shRNAs were presented in Supplementary Table **S1**  Supplementary Materials
Genes (35): VHL, RAB6B, SPINT2, TRIM25, ST14, SLURP1, NUFIP2, PLAUR, PLA2G10, MFAP5, PRG2, UBR4, ROCK2, UBR3, MID2, RCN1, NRSN1, NOTCH1, NOTCH2, RASSF10, NOTCH4, SMARCD1, VWCE, OLFM2, NELL2, SPAG8, PNMA2, LTBR, LY86, NOTCH3, PIGT, PROZ, LRP3, WDR76, NELL1
